Paper: PMC11027572
Source: Rummagene, which extracts columns of genes from supplementary tables. Genes are given as human symbols even where the study used another organism, and not in the table's order.

Column: main.nxml-Table_1-Name
Genes (6): ATF4 ATG10 ATG12 ATG5 ATG7 MAP1LC3A
